Gene lists read by software from the paper's tables and supplementary files (Rummagene). Names were converted to human gene symbols, whatever the organism studied; row order is not kept.

Genes (23): TENT2, PABPN1L, CPEB2, PABPC5, PUM1, PUM2, CPSF1, TACC3, PARN, CPSF3, CPSF4, PABPC4, CPEB1, CPSF6, CPEB4, PABPN1, PABPC1L, CPSF7, PABPC1, INTS11, CPSF2, CPEB3, SYMPK
Column: v1.xml-Table_1-GeneSymbola

Paper: PMC4651626
